Paper: PMC11961546 (part 1 of 5)
Gene lists read by software from the paper's tables and supplementary files (Rummagene). Names were converted to human gene symbols, whatever the organism studied; row order is not kept.

Column: 11010_2024_5064_MOESM2_ESM.xlsx-Neutrophil-Unnamed_0
Genes (2165): AAK1 ABCA1 ABCF1 ABCG1 ABHD2 ABHD3 ABHD5 ABRACL ABTB1 ACAP1 ACAP2 ACBD3 ACIN1 ACOT9 ACOX1 ACSL1 ACSL3 ACSL4 ACSL5 ACTB ACTN1 ACTR2 ACTR3 ADAM10 ADAM17 ADAM8 ADAR ADD1 ADGRE2 ADGRE3 ADGRG3 ADIPOR1 ADNP2 ADORA2A ADRM1 AFF4 AFTPH AGO2 AGTPBP1 AGTRAP AHCTF1 AHI1 AHNAK AHSA1 AIF1 AIMP1 AKAP13 AKAP9 AKIRIN1 AKIRIN2 AKR1A1 ALCAM ALDH1A2 ALOX5 ALOX5AP ALPK1 ALPL AMD1 AMN1 AMPD3 ANAPC11 ANAPC16 ANAPC5 ANKHD1 ANKRD12 ANKRD13A ANKRD13D ANKRD17 ANKRD22 ANKRD33B ANKRD44 ANKS1A ANKUB1 ANP32A ANP32B ANP32E ANTXR2 ANXA1 ANXA2 ANXA3 ANXA5 AP2B1 AP2S1 AP5B1 AP5Z1 APBB1IP APEX1 APH1B APLP2 APOE APRT AQP9 ARAP1 ARB2A AREG AREL1 ARF1 ARF4 ARFGEF1 ARFIP1 ARGLU1 ARHGAP12 ARHGAP18 ARHGAP24 ARHGAP25 ARHGAP26 ARHGAP45 ARHGDIA ARHGDIB ARHGEF2 ARID2 ARID5B ARIH1 ARL15 ARL4C ARL5B ARL6IP1 ARL6IP5 ARL8B ARLN ARPC1B ARPC2 ARPC3 ARPC4 ARPC5 ARPC5L ARPP19 ARRB2 ASAH1 ASAP1 ASCC3 ASH1L ASPH ATF4 ATF6 ATF7IP ATG16L2 ATG2A ATG3 ATG7 ATOX1 ATP11A ATP11B ATP13A3 ATP1B3 ATP2B1 ATP5F1A ATP5F1B ATP5F1D ATP5F1E ATP5IF1 ATP5MC2 ATP5MC3 ATP5ME ATP5MG ATP5MJ ATP5MK ATP5PB ATP5PD ATP5PF ATP6V0B ATP6V0C ATP6V0D1 ATP6V0E1 ATP6V1A ATP6V1B2 ATP6V1C1 ATP6V1E1 ATP6V1F ATP6V1G1 ATP6V1H ATRX ATXN7 AZIN1 B2M B3GNT5 B4GALT1 B4GALT5 BABAM2 BACH1 BANF1 BANP BASP1 BATF BAZ1A BAZ1B BAZ2B BBLN BCL2A1 BCL3 BCLAF1 BHLHE40 BID BIRC2 BIRC3 BIRC6 BLOC1S1 BLTP3B BMP2K BNIP2 BNIP3L BPTF BRAF BRD7 BRI3 BRK1 BRWD3 BST2 BTBD19 BTBD7 BTBD9 BTF3 BTG1 BTG2 BTG3 BTK BTN2A1 BTN3A2 BTNL8 BZW1 C11orf58 C12orf57 C18orf32 C19orf53 C2CD5 C3 C5AR1 C9orf72 C9orf78 CAB39 CACUL1 CACYBP CALM1 CALM2 CALR CAMK1D CAMKK2 CAP1 CAPG CAPZA1 CAPZA2 CARD8 CASP1 CASP4 CASP5 CASS4 CAST CBL CBX3 CCAR1 CCDC174 CCDC57 CCDC59 CCDC88A CCDC88B CCDC93 CCL3 CCL3L1 CCL3L3 CCL4 CCL4L2 CCL5 CCND3 CCNDBP1 CCNH CCNK CCNY CCPG1 CCR1 CCRL2 CCT4 CCT6A CD164 CD2 CD24 CD300A CD300LB CD302 CD37 CD3D CD3E CD3G CD46 CD48 CD52 CD53 CD55 CD63 CD69 CD7 CD74 CD82 CD83 CD86 CD96 CD99 CDA CDC123 CDC26 CDC42 CDC42EP2 CDC42EP3 CDC42SE1 CDC42SE2 CDC5L CDC73 CDK11B CDK12 CDK14 CDK19 CDK6 CDKN1A CDKN1B CDKN2D CDV3 CEBPB CEBPD CEBPZ CELF1 CELF2 CENPU CEP170 CEP350 CEP63 CERK CFAP97 CFL1 CFLAR CGAS CHCHD2 CHD1 CHD2 CHD7 CHD9 CHIC2 CHMP2A CHMP2B CHMP3 CHMP4B CHMP5 CHST11 CHST15 CHST7 CHSY1 CHURC1 CIAO2A CIAO2B CIB1 CIRBP CKAP4 CKLF CKS2 CLASP1 CLCN7 CLEC12A CLEC2B CLEC2D CLEC4A CLEC4D CLEC4E CLEC7A CLIC1 CLIC4 CLINT1 CLIP1 CLN3 CLTA CLTC CMIP CMTM1 CMTM2 CMTM3 CMTM6 CNBP CNN2 CNOT1 CNOT2 CNPY3 CNTRL COL17A1 COL1A2 COMMD6 COP1 COPA COPS2 COPS9 COQ10B COTL1 COX17 COX20 COX4I1 COX5A COX5B COX6A1 COX6B1 COX6C COX7A2 COX7B COX7C COX8A COXFA4 COXFA4L3 CPD CPEB2 CPEB4 CPPED1 CPQ CR1 CREB1 CREBBP CREBRF CREG1 CREM CRISPLD2 CROCC CSF2RA CSF2RB CSF3R CSGALNACT1 CSGALNACT2 CSNK1D CSRNP1 CST3 CSTA CSTB CTBP2 CTBS CTLA4 CTSB CTSC CTSD CTSH CUL3 CUL5 CUTA CUX1 CWC15 CWF19L2 CXCL1 CXCL13 CXCL14 CXCL16 CXCL8 CXCL9 CXCR1 CXCR4 CYB5D1 CYB5R4 CYBA CYBB CYCS CYFIP2 CYLD CYP4F3 CYRIB CYSTM1 CYTIP DAAM2 DAD1 DAXX DAZAP2 DBI DCTN4 DDIT3 DDX17 DDX18 DDX24 DDX27 DDX3X DDX3Y DDX46 DDX5 DDX60 DECR1 DEDD2 DEK DENND1A DENND3 DENND4A DENND5A DENR DGKD DHRSX DHX34 DHX36 DIAPH2 DIP2B DISC1 DMXL2 DNAJA1 DNAJB1 DNAJB6 DNAJC15 DNAJC3 DNAJC5 DNAJC8 DNMT1 DOCK10 DOCK11 DOCK2 DOCK4 DOCK5 DOCK8 DOK3 DPYD DRAM1 DSE DSP DST DSTN DTNBP1 DUSP1 DUSP16 DYNC1H1 DYNC1I2 DYNC1LI1 DYNLL1 DYNLT1 DYRK1A DYSF E2F3 EBAG9 ECE1 ECHDC1 EDEM1 EDF1 EEF1A1 EEF1B2 EFHD2 EGR1 EGR3 EHD1 EID1 EIF1 EIF1B EIF2AK2 EIF2S2 EIF3A EIF3I EIF3J EIF3K EIF4A1 EIF4A2 EIF4A3 EIF4B EIF4E EIF4E3 EIF4G2 EIF4G3 EIF5 EIF5A EIF5B ELF1 ELF2 ELF4 ELK3 ELL ELL2 ELMO1 ELOB ELOC ELOVL5 EMB EML4 EMP3 ENO1 ENSA ENY2 EP300 EPC1 EPG5 EPSTI1 ERBIN ERGIC1 ERH ERI2 ERLEC1 ERN1 ERO1A ERP44 ESCO1 ETF1 ETS1 ETS2 ETV6 EVI2A EVI2B EVL EWSR1 EXOC6 EXT1 EYA3 EZR F11R FABP5 FAM107B FAM120A FAM177A1 FAM177B FAM32A FAM8A1 FBXL13 FBXL5 FBXO11 FBXW7 FCAR FCER1G FCGR1A FCGR2A FCGR3B FCHSD2 FERMT3 FFAR2 FGD3 FGD4 FGGY FGL2 FGR FKBP15 FKBP1A FKBP4 FKBP5 FKBP8 FLCN FLI1 FLII FLNA FLOT1 FMNL1 FNBP4 FNDC3A FNDC3B FNIP1 FOS FOSB FOSL2 FOXN3 FOXO3 FOXP1 FPR1 FPR2 FRG1 FRMD4B FSCN1 FTH1 FTL FUBP1 FXR1 FXYD5 FYB1 FYN FYRD1 G0S2 GAB2 GABARAP GABARAPL1 GABARAPL2 GADD45A GADD45G GADD45GIP1 GAPDH GARS1 GAS7 GATAD2A GATAD2B GBE1 GBP2 GBP5 GCA GCC2 GCH1 GDI2 GHITM GK GLA GLIPR2 GLO1 GLRX GLS GLT1D1 GLUL GMFG GNA13 GNAI3 GNAQ GNAS GNB1 GNB2 GNG10 GNG2 GNG5 GNL3 GNS GOLGA4 GOLGA7 GOLGB1 GOLM2 GPAT4 GPBP1 GPCPD1 GPR160 GPR183 GPR65 GPRIN3 GPSM3 GPX1 GPX4 GRAMD1A GRB2 GRINA GRK2 GSAP GSK3B GSN GSPT1 GSTK1 GSTO1 GSTP1 GTF2H1 GTF2H5 GTF2I GTF3A GTPBP1 GUK1 GUSB GZMA GZMB H1-10 H1-2 H1-4 H2AC6 H2AZ1 H2AZ2 H2BC15 H2BC5 H3-3A H3-3B H4C3 HADHA HAPSTR1 HBEGF HBP1 HCAR2 HCAR3 HCK HCLS1 HCST HDAC4 HDLBP HEBP2 HECA HERC4 HERC5 HERPUD1 HES1 HIF1A HINT1 HIP1 HIPK3 HIVEP1 HIVEP2 HLA-A HLA-B HLA-C HLA-DMB HLA-DPA1 HLA-DPB1 HLA-DQA1 HLA-DQB1 HLA-DRA HLA-DRB1 HLA-E HM13 HMGN1 HMOX1 HNRNPA2B1 HNRNPA3 HNRNPC HNRNPD HNRNPDL HNRNPF HNRNPH2 HNRNPH3 HNRNPM HNRNPR HNRNPU HNRNPUL1 HOOK2 HOOK3 HP1BP3 HPCAL1 HPS5 HRH2 HSD17B11 HSP90AA1 HSP90AB1 HSP90B1 HSPA1A HSPA1B HSPA4 HSPA5 HSPA6 HSPA8 HSPA9 HSPB1 HSPBAP1 HSPD1 HSPE1 HSPH1 HYCC2 ICAM1 ICAM3 ID2 ID3 IDS IER2 IER3 IER5 IFI16 IFI27 IFI30 IFI35 IFI6 IFIH1 IFIT2 IFIT3 IFITM1 IFITM2 IFITM3 IFNAR2 IFNGR1 IFNGR2 IFRD1 IGF1R IGF2R IGSF6 IK IKZF1 IL10RB IL12RB1 IL13RA1 IL17RA IL18R1 IL18RAP IL1A IL1B IL1R1 IL1RAP IL1RN IL2RA IL2RG IL32 IL7R ILF3 ILRUN INTS6 IP6K1 IQGAP2 IQSEC1 IRAK2 IRAK3 IRF1 IRF2BP2 IRF7 IRF9 IRS2 ISCU ISG15 ISG20 IST1 ITGA4 ITGA5 ITGAM ITGAX ITGB1 ITGB2 ITM2A ITM2B ITPK1 ITPR2 ITPRIP ITSN2 IVNS1ABP JAK2 JAK3 JAML JARID2 JDP2 JMJD6 JTB JUN JUNB KANSL1 KANSL1L KAT8 KATNBL1 KBTBD2 KCMF1 KCNAB2 KCNE1 KCNH4 KCNJ15 KCNJ2 KCTD20 KDM3B KDM4B KDM4C KDM6A KDM6B KIAA0513 KIAA0825 KIDINS220 KIF1B KIF2A KIF5B KIFC3 KLF10 KLF2 KLF6 KLHL18 KLHL2 KLHL24 KMT2C KMT2E KPNA4 KRAS KRT10 KRT13 KRT14 KRT15 KRT16 KRT17 KRT19 KRT5 KRT6A KRT6B KRT6C KTN1 KYNU LAMB3 LAMP1 LAMP2 LAMTOR3 LAMTOR4 LAP3 LAPTM4A LAPTM5 LARP4B LARP7 LASP1 LAT2 LATS2 LBH LCOR LCP1 LCP2 LDHA LGALS1 LGALS3 LILRA5 LILRB3 LIMA1 LIMK2 LIMS1 LIPA LITAF LMNA LMNB1 LMO4 LMTK1 LMTK2 LPAR6 LPCAT1 LPIN1 LPP LPXN LRG1 LRIF1 LRPAP1 LRRC25 LRRFIP1 LRRFIP2 LRRK2 LSM7 LSP1 LST1 LTAP1 LTB LUC7L3 LY6E LY96 LYN LYSMD2 LYST LYZ MACROH2A1 MAF MAFF MAFG MAML2 MAML3 MAN1A1 MAP1LC3B MAP2K1 MAP2K3 MAP2K4 MAP3K2 MAP3K5 MAP3K8 MAP4K4 MAPK1 MAPK13 MAPK14 MAPKAPK2 MAPRE1 MARCHF7 MARCKS MARK2 MARK3 MAST3 MAT2A MBD2 MBD6 MBNL1 MBOAT7 MBP MCEMP1 MCF2L2 MCL1 MCOLN1 MCTP1 MCTP2 MCU MDM2 MDM4 MECP2 MED13 MED13L MED28 MED29 MED4 MEF2A MEF2C MEF2D MEFV MEGF9 MESD METAP2 METTL9 MFAP1 MFN2 MFSD1 MGA MGAM MGAM2 MGAT1 MIA3 MICAL2 MICU1 MID1IP1 MIDN MIEN1 MIER1 MIF MIMS1 MIS18BP1 MITD1 MKNK1 MKRN1 MLKL MME MMP12 MMP25 MNDA MOB1A MOB3A MOB4 MORC3 MORF4L1 MPHOSPH8 MPP1 MRPL18 MRPL33 MRPL41 MRPL52 MRPL57 MRPS21 MRPS6 MRTFA MSL1 MSL2 MSL3 MSN MT-ATP6 MT-ATP8 MT-CO1 MT-CO2 MT-CO3 MT-CYB MT-ND1 MT-ND2 MT-ND3 MT-ND4 MT-ND4L MT-ND5 MT1E MT2A MTDH MTF1 MTHFS MTIF3 MTMR3 MTMR6 MTPN MXD1 MYD88 MYH9 MYL12A MYL12B MYL6 MYLIP MYO1F MYO9B MZT2B N4BP1 NAA50 NABP1 NACA NADK NAIP NAMPT NAP1L1 NAP1L4 NAPA NARS1 NASP NBN NCF1 NCF2 NCF4 NCKAP1L NCOA1 NCOA2 NCOA7 NCOR1 NCOR2 NDEL1 NDFIP1 NDUFA1 NDUFA12 NDUFA2 NDUFA3 NDUFA6 NDUFAB1 NDUFB1 NDUFB2 NDUFB3 NDUFB4 NDUFC1 NDUFS5 NDUFS6 NDUFV2 NEDD8 NEDD9 NFAM1 NFAT5 NFE2L2 NFKB1 NFKB2 NFKBIA NFKBID NFKBIZ NIBAN1 NICOL1 NINJ1 NINJ2 NIPBL NKG7 NKRF NKTR NLRC5 NLRP1 NMT1 NOL7 NOL8 NOLC1 NOP10 NOP53 NOP56 NOP58 NOTCH2 NOTCH2NLC NPC2 NPL NPM1 NPTN NR3C1 NR4A2 NR4A3 NR6A1 NRBF2 NRDC NSA2 NSD3 NSMAF NSMCE2 NSRP1 NUB1 NUCB1 NUCB2 NUCKS1 NUCLEOLIN NUDT5 NUMB NUP214 NUP58 NUP98 NXT1 OAZ1 OAZ2 OCIAD1 OGDH OLR1 OPA3 OPTN OSBPL8 OSBPL9 OSER1 OSM OST4 OSTF1 OSTM1 OTUB1 OXSR1 P2RY13 P2RY8 P4HA1 PA2G4 PABPC1 PABPC3 PACS1 PACSIN2 PAF1 PAFAH1B1 PAG1 PAIP2 PAK1 PAK2 PAN3 PAPOLA PARK7 PARP8 PATL1 PATL2 PCBP1 PCBP2 PCM1 PCMTD1 PCNX1 PDAP1 PDCD10 PDCD5 PDE2A PDE3B PDE4B PDIA3 PDLIM7 PDPK1 PDXK PDZD8 PEA15 PEBP1 PELI2 PER1 PERP PET100 PFDN1 PFDN5 PFKFB3 PFN1 PGGHG PGK1 PGS1 PHACTR1 PHACTR2 PHC2 PHF11 PHF12 PHF14 PHF20 PHF20L1 PHF21A PHF3 PHIP PHPT1 PIAS1 PICALM PIK3AP1 PIK3CB PIK3CD PIK3CG PIK3R1 PIK3R5 PIK3R6 PILRA PIM3 PIP4P1 PISD PITPNA PITPNC1 PJA2 PKM PKNOX1 PLAAT4 PLAU PLAUR PLBD1 PLCG2 PLCL2 PLEKHA2 PLEKHF2 PLEKHO1 PLEKHO2 PLIN2 PLIN5 PLK3 PLSCR1 PLSCR2 PLXDC2 PLXNC1 PM20D2 PNISR PNLDC1 PNN PNPLA6 PNRC1 PNRC2 POLE3 POLR1D POLR2E POLR2L POMP POU2F1 POU2F2 PPCDC PPCS PPDPF PPIA PPIB PPIF PPIG PPM1A PPM1G PPP1CB PPP1R14B PPP1R15A PPP1R15B PPP1R18 PPP2CA PPP2R2A PPP3CA PPP3R1 PPP4C PPP4R2 PPP6R3 PRDX1 PREX1 PRKAR1A PRKCB PRKCD PRKCE PRKCH PRKD2 PRKRIP1 PRMT2 PRMT2IP PROK2 PRP4K PRPF38B PRPF40A PRPF6 PRR13 PRRC2B PRRC2C PSEN1 PSIP1 PSMA1 PSMA4 PSMA6 PSMA7 PSMB4 PSMB6 PSMB7 PSMB8 PSMD7 PSMD8 PSME1 PSME2 PSME3IP1 PSTPIP2 PTAFR PTEN PTGES3 PTGS2 PTK2B PTMA PTMS PTP4A2 PTPN1 PTPN12 PTPN2 PTPN7 PTPRC PTPRE PTPRJ PTTG1IP PUM2 PUM3 PXK PYCARD PYGL QKI QPCT QTGAL QTMAN R3HDM4 RAB10 RAB11FIP1 RAB14 RAB1A RAB1B RAB20 RAB21 RAB27A RAB2A RAB5A RAB5C RAB5IF RAB7A RAB8B RABGAP1L RABGEF1 RAC2 RACK1 RAD21 RAD23B RAF1 RALA RALB RALBP1 RALGAPA1 RALGAPA2 RALGDS RALY RAN RANBP1 RANBP2 RAP1A RAP1B RAP2C RAPGEF1 RAPGEF2 RAPGEF6 RARA RASA2 RASGEF1B RASSF2 RASSF3 RASSF5 RBBP6 RBIS RBKS RBM17 RBM22 RBM23 RBM25 RBM3 RBM39 RBM42 RBM47 RBM8A RBMX RBPJ RBX1 RC3H1 RCOR1 RDX RECQL RELB REPS2 RESF1 REST REX1BD RFC1 RFFL RGS1 RGS10 RGS18 RGS2 RHEB RHOA RHOG RHOH RHOQ RHOT1 RICTOR RIGI RILPL2 RIPK2 RIPOR2 RIT1 RLF RLIM RMND5A RNASEK RNASET2 RNF111 RNF13 RNF130 RNF141 RNF144B RNF145 RNF149 RNF168 RNF181 RNF185 RNF19A RNF19B RNF213 RNH1 ROMO1 RP2 RPAP3 RPL10 RPL10A RPL11 RPL12 RPL13 RPL13A RPL14 RPL15 RPL17 RPL18 RPL18A RPL19 RPL21 RPL23 RPL23A RPL24 RPL26 RPL27 RPL27A RPL29 RPL3 RPL30 RPL31 RPL32 RPL34 RPL35 RPL35A RPL36 RPL36AL RPL37 RPL37A RPL38 RPL39 RPL4 RPL41 RPL5 RPL6 RPL7 RPL7A RPL8 RPL9 RPLP0 RPLP1 RPLP2 RPN2 RPS10 RPS11 RPS12 RPS13 RPS14 RPS15 RPS15A RPS16 RPS17 RPS19 RPS2 RPS20 RPS21 RPS23 RPS24 RPS25 RPS26 RPS27 RPS27A RPS27L RPS28 RPS29 RPS3 RPS3A RPS4X RPS5 RPS6 RPS6KA1 RPS6KA3 RPS7 RPS8 RPS9 RPSA RRAGC RRBP1 RSBN1L RSF1 RSL1D1 RSRC1 RTF1 RTF2 RTN3 RTN4 RUNX1 RUNX3 RWDD1 RXRA RYBP S100A10 S100A11 S100A12 S100A2 S100A4 S100A6 S100A7 S100A8 S100A9 S100P SAFB2 SAMD8 SAMD9 SAMD9L SAMHD1 SAMSN1 SARAF SASH3 SAT1 SBDS SBF2 SBNO1 SCAF11 SCAF8 SCAND1 SCARF1 SCLT1 SCO2 SDAD1 SDCBP SDE2 SEC11A SEC14L1 SEC22B SEC24A SEC61B SEC61G SEC62 SECISBP2 SECTM1 SEL1L SELENOS SELENOW SELL SEM1 SEMA4D SEMA6B SENP6 SENP7 SEPTIN2 SEPTIN6 SEPTIN7 SERBP1 SERF2 SERINC1 SERINC3 SERP1 SERPINA1 SET SETD5 SETX SF1 SF3B2 SF3B5 SFN SFPQ SFSWAP SFT2D1 SH2B2 SH2D2A SH3BGRL SH3BGRL3 SH3BP2 SH3BP5 SH3GLB1 SH3KBP1 SHKBP1 SHOC2 SIGLEC5 SIK3 SIPA1L1 SIPA1L2 SIRPA SIRPB1 SIRT1 SKAP1 SKAP2 SKI SKIL SLA SLAMF7 SLC11A1 SLC12A6 SLC15A3 SLC15A4 SLC16A3 SLC22A4 SLC25A13 SLC25A3 SLC25A37 SLC25A5 SLC25A6 SLC2A3 SLC35E3 SLC36A4 SLC38A2 SLC3A2 SLC43A2 SLC43A3 SLC45A4 SLC49A4 SLC5A3 SLC6A6 SLC71A2 SLC7A5 SLC8A1 SLC9A8 SLCO3A1 SLFN5 SLIRP SLK SLMAP SLPI SLTM SLU7 SMAP1 SMAP2 SMARCA2 SMARCA5 SMC3 SMC5 SMDT1 SMG7 SNAP23 SNN SNRK SNRPB2 SNRPC SNRPD1 SNRPD2 SNRPF SNRPG SNU13 SNW1 SNX10 SNX2 SNX27 SNX3 SNX6 SOD1 SOD2 SON SORL1 SOS2 SOX4 SP100 SP110 SP140 SP3 SPAG9 SPATS2L SPCS1 SPCS3 SPDYA SPI1 SPIDR SPINT2 SPOCK2 SPOPL SPPL2A SPPL3 SPRR1B SPRR2A SPRR3 SQOR SQSTM1 SRA1 SRBD1 SRGN SRP14 SRP54 SRP72 SRPK1 SRPRA SRRM1 SRRM2 SRSF10 SRSF11 SRSF2 SRSF3 SRSF4 SRSF7 SRSF9 SSB SSBP1 SSH2 SSR1 SSR4 SSRP1 ST3GAL2 ST3GAL6 ST6GALNAC3 ST8SIA4 STAG2 STAM STARD3NL STAT3 STAT5B STAU2 STING1 STIP1 STK10 STK17A STK17B STK3 STK38 STK38L STK4 STK40 STX11 STX3 STX4 STX6 STX7 STXBP2 STXBP5 SUB1 SUCLG1 SUCO SULF2 SUMO1 SUMO2 SUPT16H SUPT4H1 SUPT5H SUPT6H SUSD6 SVIL SYAP1 SYF2 SYK SYNCRIP SYNE2 SYNGR2 SYNRG SYTL3 TAB2 TACC1 TAF10 TAF1D TAF7 TAFA2 TAGAP TALDO1 TANC2 TANK TAP1 TARS1 TAX1BP1 TBC1D1 TBC1D14 TBC1D15 TBC1D2 TBC1D22A TBC1D4 TBC1D7 TBC1D8 TBCA TBCB TBK1 TBL1XR1 TBXAS1 TCF25 TCF7L2 TCIRG1 TCP1 TDP2 TECPR2 TERF2IP TET2 TET3 TEX14 TFDP1 TFEC TG TGFB1 TGFBR2 TGIF1 TGM3 TGOLN2 TGS1 THBD THOC2 TIAM2 TIFA TIGIT TIMP1 TIMP2 TKT TLE3 TLK1 TLN1 TLR2 TLR4 TM9SF3 TM9SF4 TMBIM4 TMC4 TMCC1 TMCC3 TMCO1 TMED9 TMEM140 TMEM154 TMEM160 TMEM165 TMEM230 TMEM258 TMEM273 TMEM50A TMEM59 TMEM87A TMOD3 TMSB10 TMSB4X TNF TNFAIP2 TNFAIP3 TNFAIP6 TNFAIP8 TNFRSF10B TNFRSF10C TNFRSF14 TNFRSF1A TNFRSF1B TNFRSF4 TNFSF10 TNFSF13B TNFSF14 TNIP1 TNIP3 TNRC6A TOM1 TOMM20 TOMM7 TOX2 TPD52L2 TPK1 TPM3 TPM4 TPP1 TPR TPRA1 TPSB2 TPST1 TPT1 TRA2A TRA2B TRAF1 TRAF3 TRAK1 TRAPPC5 TRAPPC8 TREM1 TRIB1 TRIM22 TRIM25 TRIM69 TRIP11 TRIP12 TRMO TRPM7 TSC22D2 TSC22D3 TSEN34 TSPAN14 TTC1 TUBA1B TUBA1C TUBA4A TUBB TUBB4B TULP2 TUT7 TXN2 TXNDC11 TXNDC17 TXNIP TXNRD1 TYMP TYROBP U2SURP UBA52 UBALD2 UBAP1 UBAP2L UBASH3B UBB UBC UBE2A UBE2B UBE2D1 UBE2D2 UBE2D3 UBE2E1 UBE2H UBE2Q1 UBE2R2 UBE2W UBL3 UBL5 UBN1 UBQLN1 UBR1 UBR2 UBR5 UBTF UBXN1 UBXN2B UBXN4 UCP2 UPF2 UQCR10 UQCR11 UQCRB UQCRH UQCRQ USP10 USP15 USP16 USP25 USP3 USP32 USP4 USP47 USP8 USP9X USPL1 UTP11 UTY UVRAG VAMP2 VAMP8 VAPA VASP VAV1 VAV3 VCPIP1 VDAC1 VEGFA VIM VMP1 VNN2 VOPP1 VPS13B VPS13C VPS13D VPS28 VPS29 VPS35 VPS37B VPS8 VPS9D1 VSIR VTI1A WAC WAPL WARS1 WAS WASF2 WASHC2A WASHC2C WASHC4 WASHC5 WBP2 WDFY3 WDR26 WDR83OS WIPF2 WNK1 WSB1 WTAP WWP2 XAF1 XBP1 XIAP XRCC5 XRCC6 XRN1 YBX1 YIPF4 YME1L1 YPEL3 YPEL5 YTHDC1 YTHDF3 YWHAB YY1 ZBTB1 ZBTB38 ZBTB7A ZC3H12A ZC3H13 ZC3H15 ZC3H7A ZC3HAV1 ZCCHC7 ZDHHC18 ZDHHC20 ZEB1 ZEB2 ZFAND2A ZFAND3 ZFAND5 ZFAND6 ZFP36 ZFP36L1 ZFR ZFYVE16 ZHX2 ZMAT2 ZMIZ1 ZNF106 ZNF148 ZNF200 ZNF207 ZNF267 ZNF292 ZNF33A ZNF407 ZNF438 ZNF516 ZNF638 ZNF644 ZNF710 ZNHIT1 ZRANB2 ZSWIM6 ZYX

Column: 11010_2024_5064_MOESM3_ESM.xlsx-Cancer_cell-Unnamed_0
Genes (1632): A2ML1 AAK1 ABCA1 ABCA13 ABCF1 ABHD18 ABHD3 ABI1 ABL1 ABTB2 ACACA ACAP2 ACBD5 ACOT13 ACOT7 ACOX1 ACSL1 ACTB ACTR2 ADAM10 ADAM17 ADAM9 ADAMTS17 ADD3 ADGRE2 ADGRL2 ADIPOR2 ADIRF ADK AEBP2 AFDN AFF1 AFF4 AFG2A AGAP1 AGFG1 AGPAT4 AGR2 AGTRAP AHCYL2 AHI1 AHNAK AHR AHSA1 AIF1 AIG1 AKAP13 AKR1B10 ALCAM ALDH1A3 ALDH3A1 ALOX5AP AMBRA1 AMN AMPD3 ANGPTL4 ANK3 ANKH ANKHD1 ANKIB1 ANKRD11 ANKRD17 ANKRD22 ANKRD28 ANKRD36C ANKRD39 ANKS1A ANLN ANXA1 ANXA11 ANXA3 AP3B1 APEX1 APOC1 APOE APP AQP3 AQP9 AR ARAP2 ARB2A ARC ARF5 ARF6 ARFGEF3 ARHGAP15 ARHGAP26 ARHGAP32 ARHGEF10L ARHGEF3 ARHGEF4 ARID1B ARID2 ARID4B ARID5B ARIH1 ARK2N ARL13B ARL15 ARL6IP1 ARL8B ARPC1A ARPC3 ASAP1 ASB3 ASCC1 ASCC3 ASH1L ASPH ASPM ATF3 ATF6 ATF7IP ATF7IP2 ATG101 ATG7 ATL2 ATOSA ATOX1 ATP11B ATP13A3 ATP13A4 ATP1A1 ATP1B1 ATP1B3 ATP2C1 ATP5IF1 ATP5MC1 ATP5MC2 ATP5MC3 ATP5MG ATP5MJ ATP5PF ATP5PO ATP6V0B ATP6V0C ATP6V1A ATP6V1C2 ATP6V1F ATP8B1 ATP9B ATXN7L3B AURKA B2M B3GNT5 B4GALNT3 B4GALT5 BABAM2 BACE2 BACH1 BAG2 BAIAP2 BAIAP2L1 BANF1 BANP BASP1 BBLN BCAR3 BCAS3 BCL2A1 BCL6 BHLHE22 BID BIRC5 BIRC6 BLVRB BLZF1 BMAL2 BMP2K BMP7 BMPR1A BNIP3L BRAF BRD2 BRIP1 BSG BST2 BTBD9 BTF3 BTG1 BTG3 BUD23 BZW2 C12orf57 C15orf61 C1QA C1QB C1S C1orf35 C1orf53 C3orf52 C5AR1 C8orf82 CAB39 CACNA2D3 CADPS2 CALB2 CALM1 CALM2 CALML3 CALML5 CALR CAMK2D CAMK2G CAMKMT CAMTA1 CAP2 CAPN14 CAPNS2 CAPS CAPZA2 CAPZB CARD18 CARHSP1 CARMIL1 CASK CBFA2T2 CBLB CBR1 CBX3 CCDC146 CCDC59 CCL20 CCL3 CCL4 CCL5 CCNA2 CCNB1 CCND3 CCNG2 CCNYL1 CCPG1 CCSER1 CCT5 CCT7 CD109 CD14 CD24 CD47 CD74 CD9 CD99 CDC20 CDC42BPA CDC42EP1 CDH1 CDH3 CDK1 CDK13 CDK19 CDK6 CDKAL1 CDKN1A CDKN3 CDR2 CDYL CEACAM5 CECR2 CENPA CENPE CENPF CEP55 CEP72 CERS3 CERS4 CERS6 CFAP96 CFLAR CGAS CHCHD2 CHCHD3 CHLSN CHRNA7 CHURC1 CKLF CKS1B CKS2 CLASP1 CLASP2 CLCA2 CLCA4 CLDN1 CLDN3 CLDN4 CLEC16A CLIC1 CLIC3 CLIC4 CLIP4 CLPTM1L CLSTN1 CLTB CLTC CLU CMIP CMTM6 CNFN CNN3 CNOT4 COA1 COA4 COBLL1 COG5 COP1 COPA COPZ2 COTL1 COX14 COX16 COX4I1 COX5A COX6A1 COX6C COXFA4 COXFA4L2 COXFA4L3 CPA6 CPEB3 CPM CPNE3 CRABP2 CRCT1 CREBBP CRISPLD2 CROCC CRYBG1 CSF3R CSNK2B CSRP2 CTBP2 CTIF CTNNA1 CTNNB1 CTSB CTSD CTSL CUL1 CUL3 CUX1 CWC15 CXCL1 CXCL13 CXCL14 CXCL17 CXCL6 CXCL8 CYB5A CYB5R1 CYB5R4 CYBA CYP7B1 CYRIB CYTH1 DAD1 DAP DAPP1 DBI DCAF6 DDR1 DDX24 DDX5 DEK DENND1A DENND1B DENND2C DENND4A DENND5A DEPDC1 DGUOK DIAPH2 DIP2B DKK1 DLG1 DMAC1 DNAJB1 DNAJB4 DNAJB6 DNAJC1 DNAJC5 DNM2 DNPH1 DOCK1 DOCK4 DOCK9 DPYD DSC3 DSE DSG2 DSG3 DSP DST DUS2 DUSP10 DUSP2 DYM DYNC1H1 DYNC1I2 DYNLL1 DYRK1A ECH1 ECHDC3 ECM1 ECPAS ECT2 EEF1A1 EEF1B2 EEF1D EEF1G EFHD2 EGR1 EHBP1 EHF EHMT1 EIF1AX EIF2B3 EIF2S2 EIF3M EIF4A2 EIF4G3 EIF5 EIF5B EIF6 ELF1 ELF2 ELL2 ELOVL5 EMP1 EPB41 EPB41L5 EPCAM EPHX3 EPS8L1 ERBIN ERC1 ERC2 ERG ERG28 ERGIC2 ERH ERN1 ERO1B ERRFI1 ESYT2 ETFA ETHE1 ETV6 EVI5 EVPL EXOC3 EXOC4 EXOC6B EXT1 EYA2 EYA3 EZH2 F3 FABP5 FABP6 FAF1 FAM107B FAM117A FAM120B FAM135A FAM168A FAM241A FAM3C FARS2 FAU FBLN1 FBXL17 FBXL20 FBXO11 FBXO32 FBXW10B FBXW7 FCER1G FCHSD2 FDPS FDX1 FGD4 FGFBP1 FGGY FHIP1A FHIT FKBP3 FKBP5 FMN1 FN1 FNBP1 FNDC3B FNIP1 FOS FOSB FOXA1 FOXC1 FOXK2 FOXO3 FOXP1 FOXP2 FOXQ1 FRK FRYL FTH1 FTO FUT3 FXR1 FXYD3 FXYD5 FYB1 G0S2 GADD45B GADD45GIP1 GALM GALNT1 GALNT14 GAN GAREM1 GATAD2A GATAD2B GBF1 GBP2 GBP4 GBP5 GDPD3 GFPT2 GGCT GIPC1 GIPC2 GJB6 GK GLCCI1 GLDC GLRX GLTP GLUD1 GLUL GMDS GNAI1 GNAQ GNB4 GNG12 GNGT1 GNLY GOLPH3 GPATCH8 GPBP1 GPBP1L1 GPHN GPHRA GPHRB GPSM2 GPX2 GPX3 GRHL1 GRHL2 GRHL3 GSK3B GSTA1 GSTK1 GSTM3 GSTP1 GTF2IRD1 GTF3C6 GYS1 H1-10 H1-2 H2AZ1 H2AZ2 HACD3 HAP1 HAS3 HBA1 HBA2 HBP1 HDAC1 HDAC8 HDGF HDLBP HEBP2 HECA HECTD4 HEG1 HERC4 HES1 HIBCH HINT1 HIVEP1 HIVEP2 HIVEP3 HLA-A HLA-B HLA-C HLA-DRA HMGA1 HMGB1 HMGB2 HMGN1 HMMR HMOX1 HOOK3 HOPX HPGD HS2ST1 HS6ST1 HSBP1L1 HSD11B1 HSD17B8 HSF1 HSP90AA1 HSP90AB1 HSP90B1 HSPA1A HSPA1B HSPA4 HSPA4L HSPA6 HSPA8 HSPH1 HYCC1 ICAM1 ID1 IER2 IER3 IER5 IFI30 IFI6 IFIH1 IFITM2 IFRD1 IGF2BP2 IGF2BP3 IGF2R IGFBP2 IGFBP3 IGFBP5 IKZF2 IL13RA1 IL15 IL1B IL1RAPL1 IL1RN IL32 IL34 IMMP2L INPP4B INTS12 INTS6 INVS IPMK IRAK2 ISG15 ITCH ITFG1 ITFG2 ITGA2 ITGA6 ITGB1 ITGB3BP ITGB8 ITPKC ITPR1 ITPR2 ITSN2 JARID2 JMJD1C JPT1 JUN JUNB JUND JUP KANK1 KANSL1 KANSL1L KATNIP KAZN KCMF1 KCNMA1 KDELR1 KDM2A KDM3A KDM4B KDM6A KHDC1L KHDRBS3 KIAA1217 KIF13B KIF14 KIF1B KIF20B KIF2A KIF2C KIFC3 KLF4 KLK8 KMT2C KMT2E KPNA1 KPNA2 KRT13 KRT14 KRT17 KRT19 KRT23 KRT5 KRT6A KRT6C KRT7 KRT8 KRTDAP KTN1 KYNU LAMB3 LAMC2 LAPTM5 LARGE1 LARP4B LBH LCN2 LCP1 LCP2 LDHA LDHB LEMD1 LGALS1 LGALS7 LIMA1 LIMCH1 LIMK2 LITAF LLGL2 LMBR1 LMO3 LMO7 LMTK2 LMTK3 LPP LRATD1 LRBA LRMDA LRP1B LRPPRC LRRC23 LRRFIP1 LRRFIP2 LRRK1 LSM2 LSM4 LSP1 LSR LY6D LY6E LY6K LYN LYPD2 LYPD3 LYST MACC1 MACF1 MAD2L1 MAFB MAGI1 MAGI3 MAL MALT1 MAML2 MAML3 MANBA MAOA MAP1LC3A MAP2K1 MAP3K5 MAP3K8 MAP4 MAP4K3 MAP4K4 MAP7 MAPK10 MAPK8 MARCKSL1 MARK1 MARK3 MARK4 MAST2 MAST4 MBD2 MBD5 MBNL1 MBOAT2 MBP MBTD1 MCCC1 MCF2L2 MCL1 MCTP1 MCTP2 MCU MDK ME1 MED10 MED13 MED13L MEF2A MEIS1 MET METAP2 MIA2 MIB1 MID1 MIDN MKI67 MKLN1 MLEC MME MOB1A MOB4 MOCOS MORC4 MORF4L1 MPRIP MPZL2 MROH1 MRPL14 MRPL19 MRPL36 MRPL52 MRPS24 MRTFA MRTFB MSI2 MT-ATP6 MT-ATP8 MT-CO1 MT-CO2 MT-CYB MT-ND1 MT-ND3 MT-ND4 MT-ND5 MT2A MTFR1 MTHFD1L MTPN MTSS1 MUC1 MUC16 MUC20 MUC22 MUC4 MYC MYCBP2 MYH14 MYH9 MYL12A MYL12B MYL6 MYLK MYO10 MYO1D MYO1E MYO5B MYO6 MYO9A MYO9B MYOF N4BP1 NAA15 NAA20 NAALADL2 NACA NAMPT NAPRT NCALD NCAM2 NCCRP1 NCEH1 NCK2 NCKAP1 NCOA1 NCOA2 NCOA3 NCOA7 NDFIP2 NDUFA12 NDUFB2 NDUFB9 NDUFC2 NDUFS8 NDUFV2 NEBL NECTIN2 NEDD4L NEDD8 NEFM NEK2 NEK7 NET1 NF1 NFAT5 NFATC3 NFE2L1 NFE2L2 NFE2L3 NFIA NFKB1 NHERF1 NHSL1 NIBAN1 NIBAN2 NIPBL NIT2 NLRP1 NLRP7 NMB NMT1 NOCT NOL7 NOP53 NPAS2 NPC1 NPEPPS NPLOC4 NR2C2 NR4A1 NR6A1 NRARP NRF1 NRIP1 NSMCE2 NSUN2 NSUN3 NT5C2 NTN4 NUCB2 NUCKS1 NUDT1 NUDT8 NUF2 NUMB NUP210L NUP98 NUPR1 NUSAP1 NXN OASL OAT OCLN OGDH OGFRL1 OLA1 OOEP OPA1 OPHN1 OSBPL1A OSBPL3 OSBPL8 OSBPL9 OSR2 OTUD7B OXR1 OXSR1 P4HA1 PABPC4 PACS1 PACSIN2 PADI3 PALLD PAN3 PARD3 PATJ PBX1 PCDH11X PCNX1 PCYT1A PDIA3 PDLIM1 PDLIM5 PDSS2 PDZD2 PDZK1IP1 PEAK1 PEBP1 PELI1 PEX14 PFDN5 PFKFB3 PGBD5 PGD PHACTR1 PHACTR2 PHACTR4 PHB2 PHLDA1 PHLDA2 PHLDB2 PHLDB3 PHLPP1 PI4K2B PIAS1 PIBF1 PICALM PIK3CB PIK3R3 PKN2 PKP1 PLAT PLAUR PLBD1 PLD1 PLEK PLEKHA2 PLEKHA7 PLEKHF2 PLP2 PLPP5 PLS3 PLSCR1 PLXDC2 PLXNA2 PNLDC1 PNLIPRP3 PNN PNP POU2F1 POU2F2 PPARD PPDPF PPFIBP1 PPIB PPL PPM1B PPM1L PPP1CB PPP1R13B PPP1R14B PPP1R15A PPP1R2 PPP2R3A PPP3CA PPP3R1 PPP6R3 PRDM1 PRDM2 PRDX4 PRKAR2B PRKCA PRKCE PRKCH PRKD2 PRNP PROM2 PROS1 PRP4K PRRG4 PRSS22 PRSS27 PRSS8 PRXL2A PSAP PSCA PSD3 PSEN1 PSMA3 PSMA4 PSMA6 PSMB5 PSMC1 PSME1 PSME2 PSME4 PTHLH PTK2 PTN PTPN12 PTPN13 PTPN4 PTPN6 PTPRC PTPRJ PTPRK PTPRS PTTG1 PUM1 PUM2 PYCARD PYURF QKI QSOX1 R3HDM2 RAB11FIP1 RAB1A RAB26 RAB27B RAB31 RAB3IP RAB4B RAB5IF RAB7A RABGAP1 RABGAP1L RABGEF1 RACK1 RAD21 RAD23B RAD51B RAI14 RALB RALBP1 RAN RANBP17 RAP1A RAP1GDS1 RAPGEF2 RAPGEF5 RARRES1 RASA1 RASA2 RASAL2 RASSF3 RBFOX2 RBM25 RBM47 RBM6 RBMS1 RBP1 RBPMS RC3H1 RCAN3 RCC1 RCN2 RCOR1 RDH10 RDH13 RDX RECQL REEP3 RELCH REPS1 RERE REXO2 RGS10 RHCG RHEB RHEX RHOB RICTOR RIMS2 RIOK3 RMND5A RNASE1 RNF111 RNF13 RNF149 RNF181 RNF213 RNF216 RNGTT ROMO1 RPA3 RPL10 RPL10A RPL11 RPL13 RPL13A RPL14 RPL15 RPL17 RPL18 RPL18A RPL19 RPL21 RPL23 RPL24 RPL26 RPL27A RPL28 RPL29 RPL3 RPL30 RPL31 RPL32 RPL34 RPL35 RPL35A RPL36 RPL36A RPL36AL RPL37A RPL38 RPL39 RPL4 RPL41 RPL5 RPL6 RPL7 RPL7A RPL8 RPL9 RPLP0 RPLP1 RPP21 RPRD1A RPS10 RPS11 RPS13 RPS14 RPS15 RPS16 RPS17 RPS18 RPS19 RPS21 RPS23 RPS24 RPS25 RPS26 RPS27 RPS27A RPS27L RPS28 RPS29 RPS3 RPS3A RPS4X RPS5 RPS6 RPS7 RPS8 RPS9 RPSA RPTOR RRM2 RSL24D1 RSRC1 RSRC2 RSRP1 RTF1 RTKN2 RTRAF RUNX2 RYBP RYR3 S100A10 S100A12 S100A13 S100A14 S100A2 S100A4 S100A6 S100A7 S100A8 S100A9 S100P SAA1 SACK1B SACK1D SAMD12 SAMD9 SAMSN1 SAMTOR SARAF SBF2 SBSN SCAND1 SCAPER SCD SCEL SCFD2 SCLT1 SCNN1B SDCBP SDK1 SEC24B SEC31A SELENOH SELENOW SEMA3C SEMA4B SENP5 SEPTIN9 SERF2 SERINC2 SERINC5 SERPINB1 SERPINB2 SERPINB3 SERPINB4 SERPINB9 SERPINH1 SERTAD1 SESTD1 SETD5 SFN SGK1 SGMS1 SGMS2 SH3D19 SH3PXD2A SHOC2 SIK3 SIPA1L1 SIPA1L2 SIPA1L3 SKA2 SKIL SLC12A6 SLC12A8 SLC16A3 SLC1A5 SLC20A2 SLC24A3 SLC25A3 SLC25A6 SLC27A4 SLC2A1 SLC35D4 SLC39A11 SLC39A4 SLC3A2 SLC44A5 SLC45A4 SLC5A3 SLC7A5 SLCO3A1 SLIRP SLMAP SLPI SLURP1 SLURP2 SMAD2 SMAD3 SMARCA4 SMC4 SMC6 SMG1 SMG6 SMURF1 SMYD3 SNAP23 SNCG SND1 SNRPC SNRPD1 SNRPD2 SNRPE SNRPF SNRPG SNX29 SNX31 SNX6 SOCS3 SOD1 SOD2 SORBS1 SORBS2 SORD SORT1 SOS1 SOWAHC SOX15 SOX18 SOX4 SOX9 SP3 SPAG9 SPATS2L SPCS2 SPDYA SPEN SPIDR SPINK5 SPINT1 SPINT2 SPMAP2L SPP1 SPPL3 SPRED2 SPRR2A SPRR2D SPRR2E SPRR3 SPSB1 SPTAN1 SQSTM1 SRD5A1 SREBF1 SRGAP2 SRGN SRP14 SRPK2 SRSF5 SS18 SS18L2 SSH2 ST3GAL3 STAC STAG1 STAT3 STAU2 STEAP1B STEAP4 STIM1 STK24 STK3 STK4 STK40 STMN1 STMP1 STRBP STRN STT3B STXBP5 SUCLG1 SULT1B1 SULT2B1 SUPT3H SURF4 SVIL TAB2 TACSTD2 TAF4B TAMALIN TANC2 TANK TAOK3 TAX1BP1 TBC1D22A TBC1D5 TBC1D8 TBCB TBCD TBL1X TBL1XR1 TCEAL9 TCF12 TCF7L2 TEAD1 TENT4A TESK2 TET2 TET3 TEX14 TFCP2L1 TFG TFPI2 TFRC TGFA TGOLN2 THADA THRB THSD4 TIAM1 TIMM8B TINAGL1 TINCR TJP1 TJP2 TK1 TLK1 TM4SF1 TMBIM6 TMC4 TMCC1 TMCC3 TMED10 TMEM117 TMEM123 TMEM141 TMEM14A TMEM14C TMEM178B TMEM179B TMEM238 TMEM40 TMEM51 TMEM70 TMOD3 TMPRSS11A TMPRSS11B TMPRSS11D TMPRSS11E TMPRSS2 TMPRSS9 TMSB10 TMTC2 TNFAIP3 TNFRSF18 TNFRSF21 TNPO3 TNRC6B TOM1L2 TOMM20 TOMM6 TOP2A TP53BP2 TPD52 TPD52L1 TPGS2 TPRG1 TPRKB TPST1 TPX2 TRAF3 TRAK1 TRAPPC8 TRAPPC9 TRIB1 TRIM24 TRIM29 TRIM33 TRIO TRIP13 TRMT10C TRNAU1AP TRPS1 TSPAN13 TSPAN3 TSPAN5 TSPAN6 TUBB4B TULP2 TXN TXNDC5 TXNIP TXNRD1 TYMP TYROBP UBA6 UBAC2 UBALD2 UBAP1 UBAP2 UBASH3B UBB UBE2B UBE2C UBE2D1 UBE2D2 UBE2D3 UBE2E1 UBE2E2 UBE2E3 UBE2G1 UBE2H UBE2R2 UBE2S UBE3C UBE4B UBQLN1 UBR3 UBR5 UGCG UMAD1 UPP1 UQCC2 UQCRB USP25 USP31 USP32 USP34 USP53 USP6NL USPL1 UTRN VAMP5 VAMP8 VAV3 VCL VDAC2 VEGFA VIM VOPP1 VPS13B VPS13D VPS29 VPS53 VPS54 VPS8 VRK2 VSNL1 VTI1A VTI1B WAC WASL WDFY3 WDPCP WDR26 WDR27 WDR37 WDR70 WDR72 WDR83OS WNT9A WTAP WWP2 WWTR1 XDH XPR1 XRN1 YBX3 YES1 YPEL3 YTHDC1 YWHAG YWHAQ ZBTB20 ZC3H3 ZC3HAV1 ZCCHC7 ZDHHC11 ZDHHC13 ZFAND3 ZFAND6 ZFP36 ZFP36L1 ZHX2 ZMYM2 ZNF148 ZNF22 ZNF251 ZNF267 ZNF32 ZNF33B ZNF407 ZNF609 ZNF638 ZNF706 ZNF83 ZNRD2 ZNRF2 ZSWIM4 ZSWIM6 ZWINT
